Source: Rummagene, which extracts columns of genes from supplementary tables. Genes are given as human symbols even where the study used another organism, and not in the table's order.

Genes (21): OXR1, GSTZ1, PRNP, EPHX2, SOD3, CAT, DHCR24, GLRX2, DUOX2, GSR, PRDX1, SOD2, ATOX1, GPX3, ALOX12, SOD1, OXSR1, CSDE1, DUOX1, PRDX4, MGST3
Column: APJCP-19-1343.nxml--Gene_Symbol
Caption: clinical parameters (tumor extension or tumor progression) is presented in the Tables 4 and **5**  Up-Regulated Genes According to the Clinical Parameters of Oral TumorsT1-T2Fold change (median)aATOX1PRDX4PRNPSOD2

Paper: PMC6031819
